Source: Rummagene, which extracts columns of genes from supplementary tables. Genes are given as human symbols even where the study used another organism, and not in the table's order.

Genes (241): ABCG2, ABHD11, ACER2, ACSF3, ADAMTS14, ADCK5, ADORA2B, AGMO, ALDH7A1, AMACR, ANKDD1B, ANKFY1, ANKRD50, APOC4, APOD, ARCN1, ARFIP1, ARG1, ARHGAP6, ARID5A, ARRB2, ATP5F1B, B3GALT9, BANK1, BARX2, BBLN, BCKDHB, BCL2L2, BLOC1S5, BRF1, C11orf65, C1orf21, C3orf18, CALR3, CCDC174, CCDC3, CCDC77, CD8B2, CDC42SE1, CDKL3, CELA3A, CENPN, CEP152, CFAP184, CFAP20DC, CFAP65, CFAP74, CHAF1B, CHN2, CHRDL1, CIMIP5, CKAP5, CNDP2, CNGB3, CNTRL, COA1, COL6A5, CORO2A, CPT1C, CREB3L2, CROT, CSKMT, CYP24A1, DCX, DDR2, DHX38, DISP1, DKK2, DOCK4, DROSHA, EDN3, EIF2S3B, EIF3B, EPSTI1, ERMARD, ESR2, ETV1, EXD1, FAAP20, FAT2, FOXC1, FRY, GALNT7, GAREM2, GASK1A, GATB, GBA2, GBA3, GCA, GDPD4, GORAB, GRIN2B, GRM7, GSDMA, GTPBP3, H1-0, H2BC12, H2BC18, H4C12, HDHD2, HIBADH, HNRNPH2, HTR2A, IFNW1, IFTAP, ILKAP, INTS15, KATNA1, KBTBD7, KCNAB2, KCNC4, KCNK13, KIAA1210, LCA5, LGI1, LIPE, LIPM, LYPD3, LYSMD1, MAPDA, METTL2B, MICAL1, MICOS13, MIEF1, MIMS2, MRPS16, MTG2, MTRES1, MYH13, MYO18A, MYPOP, NBPF9, NDUFS6, NEMP2, NEU1, NODAL, NQO1, NR2F1, NRAS, NRSN2, NSMCE4A, NUDT21, OGN, OPCML, PARD3B, PDE6C, PDHA2, PDLIM5, PDSS1, PGAP2, PHF1, PHF10, PIBF1, PIH1D2, PIP4P1, PLCZ1, PLEKHG7, PLIN5, PMS1, POC5, POLB, POLD3, POLQ, POTEM, PPFIBP1, PRKAR1A, PSME2, RAB11FIP5, RALGPS1, RASSF5, RDM1, RFC1, RFC4, RFPL1, RHBG, RIT2, RPA1, RYR3, SAR1B, SCAND3, SCCPDH, SDCBP2, SEC16B, SGK2, SHOX, SIRAL2, SLC25A21, SLC2A11, SLC2A4, SLC31A1, SLCO1B3-SLCO1B7, SLITRK6, SNAPC4, SNRNP27, SNX8, SOHLH2, SPDYE2B, SRSF5, STC2, STEEP1, STK40, STRA8, STRC, STX17, STYK1, SULT6B1, TAPT1, TBC1D14, TBXAS1, TERB1, THNSL2, TICAM1, TMEM185A, TNFRSF11B, TOX4, TRPS1, TSPAN9, TTC9B, TUBA3E, UBE2L5, UBE2U, USP11, USP20, VBP1, VIPR2, WFIKKN2, WIPI1, WNT8B, ZBED8L, ZCCHC3, ZDHHC6, ZFP28, ZMYM3, ZNF100, ZNF235, ZNF398, ZNF428, ZNF514, ZNF573, ZNF66, ZNF676
Column: ACEL-20-e13360-s005.xlsx-GV_increase_with_age-gene
Caption: for which transcript representation correlated either positively (increased) or negatively (decreased) with age (Table **S4**)  Table S4  Click here for additional data file

Genes (145): ACRV1, ACVR2B, AGBL3, AKIRIN1, ARHGEF26, ARHGEF7, ATG7, ATP11C, ATP6V1A, BLTP3A, BRWD3, BTBD3, CD59, CDR2, CHCHD4, CNNM2, CNST, COLGALT1, CRISPLD1, CSRNP2, CXorf49, CXorf49B, DCK, DGKD, DGLUCY, DYRK3, EIF5AL1, ELAVL2, ELL2, EMC1, ERMP1, F8A1, FAM25A, FAM76B, FBXO11, FBXO21, FGF13, FGF9, G2E3, G3BP2, GINM1, GNA14, GOLM1, GPC5, GPX1, GRSF1, HEMGN, HIPK1, HOOK2, IFT57, IRGQ, KANSL1, KAT8, KCNJ6, KDM5B, KHDC4, KLF2, KPNA1, LGALS12, LIN54, LRIG2, MADD, MARCHF4, MARK2, MBTD1, ME1, MED14, MED23, MED28, MLLT6, MNS1, MON2, MT-ND1, NACC2, NCEH1, NHSL3, NME1, NNT, NRBF2, OSBPL11, PABIR2, PAFAH1B1, PANK2, PANX1, PARVB, PDZK1, PIAS2, PIP4K2A, PIR, PITPNA, PIWIL2, PLAC1, PLEKHF2, POLRMT, PYGO1, RAB2A, RALGPS2, RGS18, RING1, RNASEH2B, RNF123, RNF6, RSPO2, SALL4, SCUBE2, SEC24C, SHB, SHISA5, SHISA9, SLC1A1, SLC30A5, SLC35A4, SMARCA4, SMIM14, SPMAP2, SPRED2, STK38L, STOM, STX12, SULT4A1, SUSD3, SUSD4, SUZ12, TAF5L, TANC1, TCF4, TGDS, TM9SF3, TMEM123, TMEM65, TOGARAM1, TSLIG3A, TSLIG3B, TTC19, TUBB3, UBE2D1, UNC119B, VPS54, WDR3, ZBTB18, ZBTB9, ZDHHC15, ZFP36L2, ZNF718, ZNF845
Column: ACEL-20-e13360-s005.xlsx-GV_decrease_with_age-gene
Caption: for which transcript representation correlated either positively (increased) or negatively (decreased) with age (Table **S4**)  Table S4  Click here for additional data file

Genes (598): ABCB7, ABCE1, ABCF1, ABCG5, ACAD9, ACIN1, ACOX3, ACSL4, AFDN, AGO1, AK9, AKAP9, ALDOA, ANKRD20A1, ANKRD49, ANKRD52, ANP32E, AQR, ARFGAP3, ARFRP1, ARHGAP10, ARHGAP18, ARHGAP5, ARHGEF12, ARID4A, ASH1L, ASPM, ATP6V0A1, ATP6V1D, ATRX, B3GALNT2, BAZ1A, BAZ1B, BAZ2B, BCAS3, BHMT2, BLTP3A, BMAL1, BMS1, BOD1L1, BOLA2, BRCA2, BRCC3, BRIP1, C19orf18, C3orf52, C5, C5orf63, C8orf76, CA5B, CACNA1C, CAPN12, CARS1, CASP6, CASP8AP2, CCDC146, CCDC171, CCDC174, CCDC18, CCDC186, CCDC25, CCDC59, CCDC66, CCDC73, CCDC77, CCDC82, CCDC88A, CCNB3, CCT6B, CD109, CDC25A, CDC27, CDC42BPA, CDCA2, CDCA7L, CDH13, CDH2, CDK11B, CDKL3, CDT1, CELA2B, CENPC, CENPE, CENPF, CENPM, CEP152, CEP162, CEP83, CEP89, CETN2, CFAP210, CFAP43, CFAP46, CFAP47, CFAP92, CHAF1A, CHCHD6, CHD1L, CHD8, CHML, CHST10, CIRSR, CKAP2, CKAP5, CLCN5, CLIP1, CLOCK, CLSPN, CNGB3, CNTD1, CNTLN, CNTRL, CNTROB, COG2, COG8, COPS7B, CPVL, CSNK2A1, CSRNP1, CTNNBL1, CTTNBP2NL, CUL5, CWF19L2, CYP46A1, DBF4, DCAF5, DDIT4L, DDX10, DDX18, DDX21, DDX24, DDX52, DDX60L, DENND10, DENND4C, DHX8, DHX9, DLGAP5, DNAAF4, DNAJC17, DNAJC7, DNAJC8, DNMT1, DRC10, DYNC1I2, DYNC2I1, DZIP3, ECT2, EDC3, EEA1, EFHC1, EHD1, EIF2AK4, EIF3A, EIF4E2, EIF4G3, EIF5B, ELP6, EMC3, EML4, EML5, ENOX2, EOLA2, EPB41L2, EPN2, EPS8L1, ERC1, ERGIC2, ESCO1, ESCO2, ESF1, ETFDH, EVL, EXO1, EXOC4, EXT2, FAM111A, FAM193A, FAM228A, FASTKD1, FDFT1, FERRY3, FEZ2, FGD3, FHIP2A, FKBP15, FKBP3, FLI1, FNBP1, FNBP4, FOCAD, FOXP1, FOXRED2, FRA10AC1, FSAF1, FSIP2, FSTL4, GABPB2, GBA2, GCC2, GDPD4, GGA3, GGNBP2, GIGYF2, GMEB1, GNL2, GOLGA4, GPANK1, GPATCH11, GPBP1, GPHN, GRAMD2B, GTF2I, GTPBP10, GVQW3, HAUS5, HAUS7, HECW2, HERC2, HERC6, HESX1, HMGB1, HMMR, HNRNPA3, HSP90AB1, HSPH1, HTR2A, HUWE1, IFT52, IGSF5, IK, ILF3, INCENP, ING3, IP6K2, IPO5, IQCM, IQGAP2, IQUB, IRAG2, IRF1, ISL1, IWS1, JARID2, KCNH5, KCNH8, KDELR3, KDM4D, KIAA0232, KIF15, KIF18A, KIF20B, KIF23, KIF27, KIF3A, KIF4A, KIF4B, KIF5B, KLC1, KLF16, KLHDC1, KMT2E, KNL1, KNOP1, KRR1, KTN1, LAMP3, LARP1B, LARP7, LARS1, LCORL, LDB2, LIMA1, LMBR1L, LMOD3, LONRF2, LRP1B, LRRC69, LTA4H, LYSET, MAP3K4, MAPKAPK2, MARK3, MATN2, MCF2L2, MCRS1, MDH1B, MED1, MEN1, METTL18, METTL4, MFAP1, MGME1, MIA3, MICU1, MIMS2, MINDY2, MIPOL1, MIXL1, MORC2, MPHOSPH8, MRPS18A, MSH3, MTF2, MTFR1L, MTIF3, MTO1, MTR, MTRFR, MTUS1, MYBBP1A, MYCBP2, MYO16, MYO9A, N4BP2L2, NAA35, NAIP, NAP1L4, NARS1, NCAPG, NCBP1, NCDN, NCOR1, NEFH, NEK1, NEMF, NIPBL, NLRP14, NOC3L, NOL8, NOP56, NR5A2, NRXN3, NSD3, NSRP1, NSUN3, NTN4, NUP107, NUP133, NUSAP1, OBI1, ODF2L, ODR4, OFD1, OPHN1, OPTN, OR51D1, OR51E1, OSBP, OVCH2, PABPC1, PABPN1, PBRM1, PCM1, PCNT, PES1, PFDN6, PGM3, PHAX, PHF20, PHF5A, PHF6, PHKA2, PHYH, PIH1D2, PITPNB, PKIG, PKNOX1, PLA2G4F, PLEKHA5, PNISR, PNN, PNPLA4, PNPLA8, POLD3, PON1, PP2D1, PPAT, PPIG, PPIL4, PPP1R12A, PPP1R12B, PPP1R16A, PPP2R2B, PPP2R3A, PPP2R3C, PRC1, PRIM1, PRKD1, PRKRIP1, PRP4K, PRPF40A, PRR11, PRR14L, PRR36, PRRC2C, PSMD1, PSMD10, PSTK, PTRH2, PUM3, RAB8A, RAD18, RAD50, RAD51AP1, RAD51B, RALBP1, RANBP3, RAP2C, RB1CC1, RBM25, RBM34, RBM41, RECQL, REV1, RFC1, RGPD6, RIGI, RLF, RNF121, RNF169, RNF187, RNF20, RNF32, RNMT, ROCK1, RP9, RPS6KC1, RRP1B, RSF1, RSL1D1, RTF1, RTF2, RUFY1, SACK1E, SAFB2, SAMD4A, SAP30BP, SCAND3, SCAPER, SDAD1, SEC14L6, SEC62, SECISBP2, SELENOS, SH2D1A, SH3BP4, SH3TC2, SHLD2, SHQ1, SIK2, SIN3A, SLC35D1, SLC66A1, SLC6A14, SLF1, SLU7, SMARCAD1, SMARCD2, SMC2, SMC3, SMC4, SMC5, SMC6, SNAPC4, SNW1, SOCS4, SON, SORCS3, SP140, SP140L, SP6, SPCS2, SPTY2D1, SQSTM1, SRBD1, SREK1, SRI, SRPK1, SRPRA, SRRM1, SRSF11, SSB, SSPN, STX10, SUPT6H, SYCP2, SYF2, SYNE2, SYNE3, TADA2A, TAF1C, TAF3, TARS1, TAX1BP1, TBXAS1, TCHP, TDRD1, TENM4, TEPSIN, TERB1, TFAP2A, TFIP11, THOC2, THRA, THUMPD3, TIMM44, TLE4, TLL1, TLN2, TMC5, TMCC1, TMEM108, TNIK, TOB1, TOGARAM1, TOP1, TOP2A, TOP2B, TPR, TPX2, TRADD, TRAF5, TRIM21, TRIM26, TRIM77, TRIP11, TRIP4, TRMT13, TRPC6, TSLIG3A, TSTD2, TTC1, TTC4, TTF1, TTI1, TTN, TXNDC12, UACA, UBAP2, UBE3A, UBN1, UBR5, UBXN4, UFL1, UMPS, UPF3B, USP10, USP16, USP2, USP25, USP34, USP36, UTP15, UTS2B, VDAC3, VRTN, WAPL, WARS1, WBP11, WDHD1, WDR48, WDR70, XPA, XPC, XPO1, XRCC4, XRN2, ZC3H13, ZCCHC17, ZCWPW1, ZFHX3, ZGRF1, ZKSCAN5, ZMAT2, ZMYM4, ZMYND8, ZNF182, ZNF234, ZNF292, ZNF326, ZNF337, ZNF394, ZNF410, ZNF425, ZNF43, ZNF526, ZNF555, ZNF652, ZNF765, ZNF830, ZNF839, ZNF841, ZNF888, ZRANB2, ZRSR2, ZSCAN2, ZSCAN26
Column: ACEL-20-e13360-s005.xlsx-IVM-MII_increase_with_age-gene
Caption: for which transcript representation correlated either positively (increased) or negatively (decreased) with age (Table **S4**)  Table S4  Click here for additional data file

Genes (412): ABAT, ABHD17C, ABHD5, ACLY, ACOT13, ACOXL, ADAM19, ADIPOR1, ADO, ADPGK, ADSS2, AK2, AKT3, AKTIP, AMD1, AMMECR1L, ANKH, ANKRD22, AP1S3, APBB2, ARMC10, ARMH3, ARPC3, ART5, ASDURF, ASIC1, ATOX1, ATP5MC3, ATP5MK, ATP5PF, AZIN1, B3GNT4, B4GALT4, B4GALT6, BCAR1, BCAS2, BDH2, BHLHE40, BNC1, BNIP2, BTG4, BUB3, C12orf75, C13orf42, C15orf40, C15orf61, C1S, C1orf146, C5orf58, C6orf136, CASTOR1, CCDC126, CCDC27, CCDC3, CCNG2, CCT4, CD59, CDCA4, CDH1, CDK15, CELF2, CENPP, CEP85L, CFTR, CHAC2, CHMP5, CISD2, CKS1B, CKS2, CLIC4, CLUH, CMC2, CNIH4, CNTN1, COL6A3, COMMD10, COMMD6, COQ2, COX16, COX6C, COX7B, COX8A, COXFA4, CPEB2, CRISPLD1, CRK, CRLS1, CTNNB1, CYB5A, CYB5D2, DCTPP1, DEAF1, DERL1, DET1, DHCR7, DMXL2, DNAJB2, DNAJC24, DPY19L3, DYNLL1, EBP, ECD, EEF1E1, EIF2B1, EIF4H, ELAC1, ELOC, ELOVL5, ELP1, EMC2, EOGT, ERO1B, ETFBKMT, ETFRF1, EWSR1, FBXL12, FBXO36, FEM1B, FHIT, FLVCR2, FOXQ1, FUNDC1, GABARAPL2, GAD1, GALNT14, GALNT18, GALNT2, GDF9, GDPGP1, GGACT, GNA13, GNG5, GNS, GPBP1L1, GRPEL2, GTF2A1, GTF2A2, H2BK1, HAL, HAUS3, HECTD2, HERPUD2, HJURP, HK2, HMGCLL1, HNRNPA2B1, HSPE1, IFT25, IKZF5, IL15RA, INSC, INTS10, IRAK2, IRF2BPL, ITGAE, JAG1, JPT1, JPT2, KDM1A, KIAA1549L, KIAA1671, KIF26B, KLHL7, KRTCAP2, LAMTOR5, LATS2, LOC102724200, LOC128706666, LPCAT1, LPCAT4, LRRC8D, LSM6, LSM8, LTAP1, LYRM4, MAPK1IP1L, MBIP, MCUB, MEX3C, MGMT, MGST2, MICOS10, MICU2, MRFAP1, MRPL22, MRPL32, MRPS18C, MRPS21, MRPS28, MRPS35, MRS2, MSH5, MT-ATP6, MT-CO2, MT-ND1, MTMR3, MX2, MYL12A, MYPOP, NACA, NDFIP1, NDFIP2, NDUFA1, NDUFAB1, NDUFAF6, NDUFAF7, NDUFB10, NDUFB2, NDUFB5, NDUFB6, NEK7, NRG1, NSMCE3, NUDT5, OCLN, OOSP4B, OPA1, ORMDL1, OXT, PAIP1, PANK3, PARS2, PDCD5, PDE10A, PDPN, PEX26, PEX3, PGK1, PHLDB2, PHLPP1, PIAS2, PIN1, PKD1L3, PLEKHF2, PLPP5, PM20D2, PNKD, POLB, POLR2F, POLR2M, POMP, POMZP3, PPA1, PPIA, PPP1R3D, PPRC1, PRDM10, PRDX1, PRIM2, PRKAB1, PRKCG, PRKN, PRPF31, PRPSAP2, PSMB1, PSMD3, PSMG2, PSMG4, PTPRN2, PTRHD1, PTS, RAB10, RAB11A, RAB21, RAB2A, RAD23B, RAMP1, RBM8A, RBMX, RBX1, RCBTB2, RECQL4, RFLNB, RGS2, RMI2, RNF181, RNF2, RNF44, ROMO1, RPL15, RPL18, RPL19, RPL35A, RPL37, RPS15A, RSL24D1, RWDD4, SAA1, SARNP, SAT1, SCAI, SCGB3A2, SCOC, SCYL2, SDE2, SDHB, SDS, SEC61G, SELENOK, SENP2, SENP7, SERF2, SFXN2, SGCZ, SH3GLB1, SHANK3, SLC10A3, SLC12A5, SLC16A5, SLC25A5, SLC30A1, SLC35B3, SLIRP, SMCR8, SNAP23, SNRPE, SNRPG, SNX15, SNX18, SNX19, SOAT1, SPAG7, SPAST, SPATA21, SPATA33, SRSF12, SS18, SSR3, STAG3, STAT2, STRAP, STRIP1, STRN4, STX6, SVBP, SYCP3, SYDE2, SYNC, SYPL1, TAB2, TARS3, TBCA, TCF3, TCF7, TCL1B, TENT5C, TGFBR1, TGIF2, THRB, TIAL1, TIFA, TIGIT, TIMM9, TJP3, TLE1, TLR5, TM2D1, TM2D2, TM2D3, TMED2, TMEM106B, TMEM107, TMEM167A, TMEM256, TMEM39A, TMEM9B, TMX2, TOR2A, TOR3A, TRIP13, TRPM7, TSC22D2, TSEN34, TSPAN13, TSTD1, TTC39C, TUBA1C, TUBGCP3, TUSC1, TXNDC17, UBAC2, UBE2D1, UBE2D3, UBE2Z, UCHL3, UFD1, UGP2, UHMK1, UHRF1, UMODL1, UNC13C, UPK3BL1, UQCRH, USP50, UTRN, UXS1, VOPP1, WBP1, WDR1, WRNIP1, WWP2, YAP1, YY2, ZAR1L, ZBTB18, ZIC1, ZNF385D, ZNF506, ZNF567, ZNF569, ZNF580, ZNF850
Column: ACEL-20-e13360-s005.xlsx-IVM-MII_decrease_with_age-gene
Caption: for which transcript representation correlated either positively (increased) or negatively (decreased) with age (Table **S4**)  Table S4  Click here for additional data file

Genes (852): AAAS, AARSD1, ABCB4, ABHD2, ABR, ACCSL, ACE2, ACOT1, ACOT2, ACTG2, ACTL7B, ADAMTS12, ADAMTSL1, ADISSP, ADPRS, ADRM1, AGPAT1, AGPAT4, AHSA1, AIMP2, AIP, AK9, ALDH2, ALG12, ALG1L2, ALKBH1, ALKBH2, ALKBH3, ANAPC11, ANAPC15, ANGEL1, ANGPTL6, ANKRD30A, ANKRD34C, ANKRD39, ANKRD45, ANKS1A, ANKS3, ANTKMT, ANXA7, AP1M1, AP2A1, AP3B2, AP5S1, APBA2, APBB3, APOO, ARHGAP6, ARHGAP8, ARHGEF16, ARMC7, ASAH1, ASB3, ASDURF, ASTN2, ATG4B, ATN1, ATP13A2, ATP13A5, ATP2C2, ATP5F1B, ATP5F1C, ATP5MC2, ATP5MC3, ATP6V0B, ATP6V0D1, ATP6V1B2, ATPAF2, AUP1, AURKA, AXDND1, B3GALT9, BAD, BATF3, BCL7A, BCS1L, BIN3, BOLA1, BRD3OS, BUD23, C15orf61, C19orf38, C1orf159, C1orf21, C1orf216, C1orf74, C2orf42, C7orf25, C8orf33, C8orf76, CA12, CABIN1, CACNA1B, CACNA1H, CACNA2D2, CAD, CADM1, CALN1, CAP2, CASP10, CASP12, CASP9, CAVIN3, CBFA2T3, CCDC120, CCDC13, CCDC138, CCDC157, CCDC169, CCDC22, CCDC30, CCDC63, CCDC71, CCDC85C, CCDC92, CCN6, CCNB1, CCNB1IP1, CCNB2, CCNE1, CCNQ, CCT6B, CD2BP2, CDA, CDC20, CDC42SE1, CDHR3, CDK15, CDK16, CDK2AP2, CDKN3, CELSR3, CENPM, CENPO, CENPX, CEP85, CFAP161, CFAP20DC, CFAP61, CFP, CGREF1, CHAC1, CHID1, CHMP3, CHMP4A, CIAPIN1, CINP, CISH, CLEC10A, CLN3, CLN8, CNN1, CNP, CNTROB, COA4, COL17A1, COMMD2, COMMD7, COMMD9, COPS7B, COX4I1, COX7A2L, CPNE9, CRACR2B, CRYM, CSF2RA, CSNK2B, CSRP1, CSRP2, CTNNBL1, CTPS2, CTTN, CTTNBP2, CYB561A3, CYB5A, CYREN, DCP1A, DCP1B, DCTN3, DDX39B, DDX54, DECR2, DEGS2, DEPDC7, DERL3, DFFA, DHRS1, DIS3L2, DLEC1, DNAAF8, DNAJB1, DNAJC11, DNAL4, DND1, DOCK1, DOLK, DPF2, DPPA5, DRAP1, DRC4, DUSP11, DYNC2I2, DYNLRB1, EBLN1, EBP, ECHS1, EDC3, EDN3, EFNA4, EFNB1, EGLN2, EIF2B1, EIF4A1, EIF4E2, EIF4EBP1, EIF6, EIPR1, ELAC1, ELOF1, ELOVL3, EMC3, EMX1, ENTHD1, EOLA2, EPHX1, EPHX4, ERMARD, EXOC6B, EXOG, EXOSC1, EXOSC3, EXOSC7, EXOSC9, EYA1, F11, FADS3, FAF2, FAM181B, FAM186B, FAM3B, FAM50A, FARP1, FARS2, FASTKD2, FBLN7, FBXO42, FBXO8, FDFT1, FDPS, FHIP1B, FHL1, FKBP6, FLAD1, FNTB, FOCAD, FOXR1, FPGS, FTCD, FTHL17, FTL, FYCO1, GARIN5A, GASK1A, GBA3, GCNT3, GFRA3, GINS2, GINS4, GLIPR1L2, GMPR2, GNPDA1, GOT1, GPANK1, GPHN, GPM6A, GPR143, GREB1, GRIN2D, GRPEL1, GRTP1, GRWD1, GSKIP, GSN, GTF2H2, GTPBP8, HAGH, HAP1, HAUS7, HAUS8, HDAC8, HDC, HDHD3, HGH1, HIF1AN, HIGD2A, HINFP, HIRIP3, HJURP, HM13, HMGN2, HMOX2, HRG, HSD17B10, HTD2, HYKK, ICAM2, IFT20, IFT52, IFT70A, IGDCC3, IGFBP3, IGSF1, IL34, ILF2, ILKAP, ING4, INPP1, INSL6, IP6K1, IP6K2, IPPK, IQCC, IQCJ, IRAK4, ISG20, ITGA11, JAGN1, KANSL2, KAT2A, KCNA7, KCNB2, KCNE2, KCNK16, KCNK18, KDM2A, KEAP1, KHDC1, KHK, KIAA0319L, KIAA2012, KIF16B, KIF1A, KIF3B, KIFC3, KLC4, KLHDC3, KLHDC9, KLLN, KMT5C, KPNA7, KPTN, KRABD1, LACC1, LACTB2, LAGE3, LAMTOR2, LGMN, LIG1, LINS1, LIPE, LIPT2, LMNB2, LPCAT4, LRCH3, LRP2BP, LRRC4, LRRC49, LRTOMT, LTO1, LYRM1, MAD2L1BP, MAEA, MAEL, MAF1, MAFK, MAP1LC3C, MAP2K3, MAP2K6, MAP3K6, MAPK12, MARVELD1, MAST3, MAT2B, MCHR1, MCM5, MCM6, MCOLN2, MED10, MED30, MED8, MEN1, MESP2, METTL1, METTL17, METTL22, METTL25B, METTL26, METTL8, MFAP2, MFSD2A, MGRN1, MGST3, MICAL1, MICOS13, MIF4GD, MIPEP, MITD1, MKNK1, MNAT1, MOB3A, MOV10, MPV17, MRE11, MROH2A, MRPL16, MRPL18, MRPL2, MRPL21, MRPL37, MRPL45, MRPL55, MRPS34, MRPS7, MSL3, MT1F, MT2A, MTCH2, MTMR14, MTRR, MTSS2, MTX1, MYH8, MYO18A, NAGK, NAIP, NARF, NBPF20, NDUFB7, NDUFB9, NDUFS7, NDUFV1, NECAB3, NFKBIA, NGRN, NIF3L1, NIFK, NIPAL3, NIPSNAP3A, NKAPL, NKX6-2, NME7, NOAZFP, NOB1, NOP2, NPEPL1, NPHP1, NPRL2, NSDHL, NSUN5, NT5M, NUCB1, NUDT22, NUP42, NUP93, NVL, NXF1, OGDHL, OPN1MW, OR1E2, OR2M5, OR2T2, OR2T7, OSBPL2, OSR2, OVCA2, OXNAD1, P2RX4, PAAF1, PABIR3, PABPN1L, PACS2, PADI6, PAK4, PAQR4, PARD6A, PARS2, PCCB, PCNA, PDE1A, PECR, PEX11A, PGPEP1, PHB1, PHB2, PHF2, PIK3R2, PITX1, PJA1, PLAAT1, PLAAT5, PLEKHA4, PLEKHM1, PLPBP, PLPP2, PLPP4, PLPP7, PMM1, PNLDC1, PNOC, PNPLA3, POFUT2, POLA2, POLD2, POLR2H, POLR2J3, POLR3C, POLR3D, POMC, PP2D1, PPIE, PPM1G, PPP1R14B, PPP1R16A, PPP4C, PRMT1, PRMT3, PROCA1, PRR23E, PRSS2, PSMA5, PSMA7, PSMB10, PSMB5, PSMB7, PSMC1, PSMC4, PSMD1, PSMD2, PSMD9, PSME3, PSMG3, PSRC1, PTGR1, PTP4A3, PTPN23, PTPRE, PTRH1, PTTG1, PXMP2, R3HDM4, RAB5B, RABGGTA, RABL2A, RAC2, RAD23A, RAD54L2, RAE1, RAMACL, RANBP3, RASGRF1, RASL10A, RBBP7, RBBP9, RBCK1, RBFOX3, RBKS, RBM41, RBM4B, RBMXL1, RDH13, RECQL5, REDIC1, RETNLB, RGPD2, RGS16, RHCE, RHOA, RHOC, RHOXF2, RHOXF2B, RIBC2, RILP, RINT1, RIPK2, RMND1, RNASEH2A, RNF34, RNFT1, RNPS1, RPA1, RPAIN, RPGRIP1, RPL39L, RPL8, RPS6KL1, RPS9, RPUSD3, RRP1, RRP8, RRP9, RSPH9, RTF2, RUNDC3A, RUSF1, SAC3D1, SAE1, SAXO1, SAYSD1, SCAMP2, SCAMP3, SCIN, SCN8A, SCPEP1, SENP8, SERHL2, SERINC5, SERTAD3, SETD6, SF3A3, SF3B3, SF3B4, SFI1, SH2D4A, SH2D4B, SH3GL1, SHARPIN, SHD, SIRAL1, SIRAL2, SIRT7, SIVA1, SKIC8, SKOR1, SLC10A3, SLC16A8, SLC19A1, SLC20A1, SLC25A19, SLC25A23, SLC25A4, SLC25A42, SLC30A8, SLC31A2, SLC33A1, SLC35B1, SLC35E3, SLC38A8, SLC39A4, SLC3A2, SLC45A1, SLC4A11, SLC51A, SLC52A2, SLC5A11, SLC9A1, SLCO1B3-SLCO1B7, SLCO2A1, SLCO3A1, SLX1A, SMARCD1, SMG5, SMUG1, SMYD3, SNAP47, SNAPC5, SNRNP40, SNRPB, SNRPC, SNRPN, SNUPN, SNX21, SNX22, SOX15, SPA17, SPDYC, SPECC1, SPESP1, SPHK2, SPPL2A, SPPL2B, SPR, SPSB3, SPTBN4, SRRD, SSMEM1, SSR2, SSR4, ST8SIA5, STARD5, STK10, STRA8, STRADA, STXBP2, SULT6B1, SUPT3H, SVOPL, SWSAP1, SYCE1, SYCE2, SYCE3, SYNGR2, SYT5, TACR3, TARS2, TBC1D8, TBC1D9B, TBCE, TBX5, TCL1A, TCL1B, TCTN1, TDP1, TDRD10, TEAD2, TEKT5, TENT5B, TERF2, TFPT, TGIF2, TGM7, THAP4, THAP8, THBS4, THOC1, THTPA, THYN1, TIMM22, TIMM23, TK1, TLE2, TLE6, TLN2, TMCO1, TMEM101, TMEM11, TMEM125, TMEM132B, TMEM138, TMEM14A, TMEM14B, TMEM150A, TMEM161A, TMEM201, TMEM216, TMEM252, TMEM253, TMEM256, TMEM42, TMEM80, TNFAIP1, TNNC1, TNNT2, TOGARAM2, TOMM34, TOMM7, TPD52L2, TPI1, TRABD, TRAF6, TRAFD1, TRIM34, TRIM61, TRIM62, TRIM66, TRIM8, TRIP4, TRMO, TRMT44, TRPM5, TSACC, TSFM, TTC33, TTC5, TTC9C, TUBA1B, TUBA1C, TUBA3D, TUBA3E, TUBA4A, TUBAL3, TUBG1, TULP3, TXNDC9, U2AF1L4, UBALD1, UBB, UBE2C, UBIAD1, UBR4, UNC13D, UNC79, UPB1, UQCC2, UQCRC1, USP11, USP21, VANGL1, VARS2, VPS4A, VPS51, VPS72, VTA1, WARS1, WASHC3, WBP11, WDR18, WDR27, WDR38, WDR53, WDR70, WDR74, WFDC3, WRAP73, YBEY, YDJC, YIF1A, ZBTB16, ZBTB49, ZC3H18, ZC3HC1, ZDHHC13, ZDHHC14, ZFAND2A, ZHX3, ZMAT5, ZNF121, ZNF143, ZNF155, ZNF219, ZNF25, ZNF266, ZNF287, ZNF32, ZNF341, ZNF37A, ZNF414, ZNF416, ZNF44, ZNF461, ZNF502, ZNF540, ZNF543, ZNF550, ZNF573, ZNF574, ZNF581, ZNF623, ZNF672, ZNF74, ZNF784, ZP3, ZSCAN2
Column: ACEL-20-e13360-s003.xlsx-GV_increase_with_BMI-gene
Caption: 1436 genes whose transcript representation correlated with BMI, mostly positively (79.4%, Figure 4b, Table **S7**)  Table S7  Click here for additional data file

Genes (228): ACTR6, ADGRG6, ADNP2, AHCTF1, AKIRIN1, ANGPT2, ANK1, ANKRD13A, ANKRD6, APC, ARHGAP29, ARMC1, ATP9B, ATPAF1, B3GALNT2, B3GNT3, B4GALT4, BPTF, BRWD1, BTBD1, C1D, CACNG8, CCDC117, CCDC88A, CDC73, CDK2AP1, CENPF, CEP162, CES4A, CHD1, CHORDC1, CLPS, CMTR2, CNOT1, COLEC12, CSNK1A1, CUL3, DAAM1, DDX17, DDX3X, DEK, DENND5B, DHFR, DHX36, DIPK2A, DMXL1, DONSON, EDIL3, EEA1, ELAVL2, ELOC, EPB41L4B, EPHA8, ERMP1, F11R, FAM117B, FAM220A, FBXW7, FIGN, FMR1, FN1, FNBP4, FNIP1, FOSL2, FOXN2, GAREM1, GAS2, GLO1, GOLGA8A, GOLGA8B, GOLGB1, GOLIM4, GUCY2D, HDAC9, HNRNPA2B1, HNRNPA3, HNRNPD, HNRNPH1, HNRNPK, HSPA12B, HSPA1B, HSPA9, HSPH1, HYCC2, IFI27L2, IFIT5, IGF2R, INSR, INTS6, IPMK, IPO7, IQGAP2, ITGAV, KHDRBS1, KIF1B, KIT, KLF1, KLF13, KLF4, KLHL36, KMT2E, KPNA3, KPNA4, KTN1, LRIG2, LSM11, LSM14A, LSM3, LUC7L3, LYPLA1, MACF1, MAP4K5, MCL1, MCTP1, MEX3C, MGAT2, MREG, MTDH, MTR, MTTP, MTX3, NAA25, NCOA7, NDRG1, NEFH, NFAT5, NFATC2, NOCT, NOTCH4, NPFFR2, NPIPA2, NPIPB4, NR1I3, NR2F6, NRXN1, NSUN7, NUDT4, NUFIP2, OCRL, OSBPL8, OTUD1, PAXBP1, PIK3CA, PLEKHA3, PLEKHF2, PNMA8A, PPAT, PPTC7, PWWP3A, PXN, QNG1, RAB27B, RAB6A, RAP1A, RB1CC1, RBAK, RCBTB2, RHOT1, RIF1, RNF149, ROCK1, RPS25, RPS3A, RRAS2, RRN3, RSPO2, RTN4, SATB1, SCAMP1, SCARA5, SCN9A, SEC23A, SECISBP2L, SENP7, SERPINB1, SHH, SLC14A1, SLC15A1, SLC16A10, SLC2A4RG, SLC39A6, SLCO1B3, SLIT2, SMARCA5, SMG1, SMNDC1, SMURF2, SNX18, SRSF12, SSU72L5, STK17A, SYCP2, SYNCRIP, TAF5L, TBL1XR1, TENT5A, TEX2, TKT, TLE4, TM9SF3, TMED8, TMEM106A, TMEM123, TMEM154, TMEM178B, TMOD3, TRA2A, UBA6, UBASH3B, UBE2Z, UBE4A, UBP1, UHRF1, VAV3, VRTN, WDR55, WNT5A, YBX1, YLPM1, YRDC, ZBBX, ZBED4, ZC3H7A, ZCCHC12, ZFP36L2, ZNF347, ZNF442, ZNF516
Column: ACEL-20-e13360-s003.xlsx-GV_decrease_with_BMI-gene
Caption: 1436 genes whose transcript representation correlated with BMI, mostly positively (79.4%, Figure 4b, Table **S7**)  Table S7  Click here for additional data file

Genes (180): ABCD1, ACAP2, ACSBG1, ADAD1, ADAM22, ADAM28, ADSL, ALDH1L1, ALKBH8, ANKRD7, ANXA13, ARAP1, ARMC10, ASB14, ATP23, ATP5MC1, ATP6V1E2, B4GAT1, BCL6B, BDH1, BLOC1S1, BLOC1S4, BNIP3L, BOLA3, BTAF1, CAAP1, CCDC81, CCDC87, CD109, CD47, CDC14B, CDK2AP1, CDK9, CENPM, CFAP184, CGN, CHKA, CHM, CHST4, CLIP2, CLYBL, CNDP1, COL12A1, COL4A6, COLEC10, COXFA4L3, CPLX4, CREB3L2, CSF2RA, CTDNEP1, CTIF, DDX31, DGAT2, DHODH, DHRS11, DNAJA1, DNAJB9, DPY19L2, DRC12, DUSP2, DVL2, ENTPD1, F11, FAHD2B, FAM171B, FAM181B, FBXO22, FGF12, FGFBP3, FGGY, FHL1, GABARAP, GATD1, GLIS3, GNB2, GREB1, GSTO1, HABP4, HACE1, HCN1, HSPA12B, IL17RB, IL4R, IL9, KIF11, KLHL41, KLRD1, LAGE3, LARS2, LMBRD1, LOC102724334, LRRC23, LYPD6B, LYRM7, LYRM9, LYSET, MACC1, MAPK9, MBL2, MGAT5B, MSTO1, MT1E, MT1H, MT1X, MTDH, MUC15, NAA11, NME7, NR1H4, NUDT2, NUS1, OR4D10, OSR2, OTUD1, PAGE5, PCDH11Y, PDGFRL, PHYH, PHYHIPL, PHYKPL, PI4K2B, PIGB, PIGH, PJVK, PLA2G4F, PLEKHG5, POLR2J3, POU5F1, PP2D1, PPP1R14C, PRELID3A, QDPR, RAB21, RABIF, RAD9A, RAMACL, RAP1GAP, RBMS3, RFESD, RFPL1, RHCE, RIMBP2, RNF121, RPL13, RRM1, RWDD2A, SDHAF2, SEPSECS, SETD9, SH3D19, SLC39A1, SLF2, SOCS4, SOHLH1, SPINT1, SRGAP2C, STIMATE, SUCLA2, TAC1, TDRD3, TENM3, TLCD3A, TMEM44, TOMM20, TRERF1, TRIM34, TRPC6, UBE2W, UBXN10, USF3, UST, VIPR2, VSIG10, WDHD1, WDR4, XPO5, ZBED11, ZDHHC6, ZNF197, ZNF512
Column: ACEL-20-e13360-s003.xlsx-IVM-MII_increase_with_BMI-gene
Caption: 1436 genes whose transcript representation correlated with BMI, mostly positively (79.4%, Figure 4b, Table **S7**)  Table S7  Click here for additional data file

Genes (218): ABCA12, ABCG4, ABHD18, ACBD6, ACTR8, ADD2, ADK, AGO2, AKAP13, ANGPT1, AP3D1, APLP2, ARAP2, ARHGAP21, ARHGAP5, ASIC1, ATM, ATP2C2, ATP8B1, BCL11B, BDNF, BDP1, BLTP2, BMP7, BRK1, BTBD7, BUB1B, C19orf25, C1GALT1C1, C1QBP, C2orf69, CAMKMT, CARD8, CASP8, CATSPERT, CCDC121, CCDC42, CCNY, CDC25C, CFAP418, CHAF1A, CHD1L, CHD6, CKMT2, CLEC3A, CLEC4A, CLPTM1, CSMD1, CSPP1, CTDSP2, CTSL, DHFR, DHRSX, DHX8, DIAPH2, DYNC1LI1, EID1, EPB41L4B, ERCC2, ERCC6L2, ETFBKMT, FADS1, FAM13B, FAM184B, FAM241B, FDXACB1, FIGN, FLII, FYRD1, GEMIN5, GGCX, GGPS1, GOLM1, GPC5, GPC6, GPKOW, GPNMB, H1-0, H1-4, H2AZ1, HACD3, HAP1, HDAC3, HSPA9, HSPBP1, ILDR2, IMPG1, IQSEC1, ITGA6, KCNJ12, KCNK5, KIF7, KL, KLF4, LOXHD1, LPIN2, LSR, LTBP2, LTO1, MALT1, MAN1A2, MAZ, MCM10, MCM2, MCM3, MEST, MKLN1, MRGBP, MRPS6, MTMR10, MYOC, NAA50, NANOS1, NFIC, NGRN, NOB1, OSBPL8, P2RY1, PBXIP1, PCYT1A, PCYT1B, PDAP1, PDLIM3, PEX1, PGCKA1, PHF20L1, PHLPP2, PIGX, PIWIL3, PLCG2, PMCH, PODXL, PORCN, PPA2, PPP4R1, PRPF38B, PSMD2, PSME4, PTTG2, RAB6A, RELT, REPS1, RIOK1, RIOX2, RNF135, ROBO2, RPAP2, RSPH1, RYBP, S100PBP, SARAF, SAXO2, SDR42E1, SECISBP2L, SERBP1, SETD5, SETDB1, SGCE, SGF29, SLC35B3, SLC7A6OS, SLX4, SMG1, SND1, SNX6, SNX9, SP4, SPAG5, SPTBN1, SSMEM1, STX16, SUPT5H, SURF4, TAF13, TBC1D15, TCF20, TDG, THSD7B, TIMCC, TMEM232, TMEM63C, TMEM87B, TMEM9, TNK2, TOLLIP, TPM3, TRAFD1, TRARG1, TRIM50, TRMT10B, TRPA1, TRPC3, TUT4, TYW3, UBN1, UBXN2A, UNG, URB1, USP7, UTP25, VAMP4, VCAM1, VCX3A, VRK3, WASF2, WWC2, XBP1, YEATS2, ZBTB4, ZC3H18, ZFC3H1, ZFP37, ZNF214, ZNF285, ZNF500, ZNF502, ZNF600, ZNF821
Column: ACEL-20-e13360-s003.xlsx-IVM-MII_decrease_with_BMI-gene
Caption: 1436 genes whose transcript representation correlated with BMI, mostly positively (79.4%, Figure 4b, Table **S7**)  Table S7  Click here for additional data file

Paper: PMC8135014 (part 2 of 2)
